Paper: PMC13665097
Gene lists read by software from the paper's tables and supplementary files (Rummagene). Names were converted to human gene symbols, whatever the organism studied; row order is not kept.

Column: v1.xml-Table_1-Participant
Genes (14): KRT1 KRT10 KRT14 KRT15 KRT16 KRT17 KRT18 KRT19 KRT20 KRT3 KRT4 KRT5 KRT7 KRT9
